Paper: PMC6954187
Source: Rummagene, which extracts columns of genes from supplementary tables. Genes are given as human symbols even where the study used another organism, and not in the table's order.

Column: 41467_2019_13921_MOESM10_ESM.xlsx-Sheet1-Unnamed_1
Caption: pressure that may be overlooked based on conventional GWAS corrections (P = 1.1 × **10**)  Dataset 10
Genes (5): LSG1, TMEM44, FAM43A, ATP13A3, LRRC15

Column: 41467_2019_13921_MOESM12_ESM.docx-2-Gene
Caption: together eQTL data from the GTEx consortium (v7) for 48 tissue types (n = 80–49**1**)  Supplementary Information
Genes (10): NR3C2, GIGYF1, LRRC36, RNASET2, LRRFIP2, NKX2-3, PRAG1, PDE8B, HSD11B2, TPO
